Gene lists read by software from the paper's tables and supplementary files (Rummagene). Names were converted to human gene symbols, whatever the organism studied; row order is not kept.

Genes (75): ANXA1, APOBEC3G, AQP3, ARID5B, BEX3, CARD16, CCL4, CCL5, CCR7, CD27, CD69, CD74, CISH, CMC1, CST7, CTLA4, CTSW, CXCR6, DDIT4, DGKA, FCMR, FLT3LG, FOXP3, FYB1, GBP5, GNLY, GZMA, GZMH, GZMK, GZMM, HBB, HLA-DPA1, HLA-DPB1, HLA-DRB1, HOPX, ID3, IER2, IKZF2, IL7R, KLRG1, LDHB, LDLRAP1, LEF1, LGALS1, LIMS1, MAL, MYC, NKG7, NSG1, PABPC1, PASK, PIM1, PLEK, PLP2, PRF1, PTGER2, RPL4, RPS8, RTKN2, S100A11, S100A4, SELL, SHMT2, SRGN, STAM, TBC1D4, TCF7, TIGIT, TIMP1, TLE5, TPR, TSHZ2, UCP2, USP15, VIM
Column: EMS123719-supplement-NI_A30885B_Korn_supplementary_tables_for_production.xlsx-Table_S3_-_CSF_clusters-gene
Caption: 47 genes, and the m-T cell signature to 18 genes (Fig. 5a, b and **Supplementary Table 1**)

Paper: PMC7611097
